Paper: PMC7131892 (part 81 of 222)
Gene lists read by software from the paper's tables and supplementary files (Rummagene). Names were converted to human gene symbols, whatever the organism studied; row order is not kept.

Column: NIHMS1554664-supplement-Sup_DataSet_4.xlsx-GO_ASD_FB-Unnamed_20
Genes (160): ABCA2, ACTN2, ACVRL1, ADAM19, ADH1A, AHR, APH1A, APOA5, AQP9, ARFGEF1, ASNS, ATXN3, BBS4, BRD8, BUD31, CA9, CAPZB, CCN3, CCNB1IP1, CDKN2A, CFAP20, CHST5, CHST9, CIT, CITED2, COL1A1, COL2A1, COL7A1, COX15, CROCC, CSK, CYP17A1, CYP26A1, CYP3A4, DAZL, DBI, DDX59, DDX6, DEPDC1, DHX8, DLG1, DNAAF1, DNAH5, DNAJC15, DNM2, DRD2, DSCAM, EGLN3, EPB41L1, EPHA4, ERCC1, EXOSC8, FA2H, FCHO1, FGF8, FZD5, GABRA6, GHRL, GNL3, GRIN1, GSK3B, HNF4A, HOMER3, HSP90AA1, HTR4, IFT20, IKBKB, IL4I1, JAG1, KDR, KIF2A, KIF2C, LEF1, LEP, LMOD3, LRP8, MAP4, MAPK6, MAPK8IP1, MAPK9, MBOAT2, MEFV, MICAL2, MKS1, MTPN, MYH9, NEIL2, NFATC2, NFE2L2, NFKBIA, NGEF, NID2, NLRX1, NOD2, NPHS1, NRP1, NTSR1, NUFIP1, PACS1, PARK7, PCBD1, PHOX2B, PHPT1, PICK1, PINX1, PITPNM1, PLCD1, PML, PNPLA8, PPIE, PRKAA1, PRKACA, PRKCB, PTGES3, PTN, PYCARD, RARA, RB1, RBX1, RHCE, RIMS1, RNF2, SC5D, SDHB, SEMA3A, SEZ6, SKP1, SLC12A1, SLC12A5, SLC22A2, SLC6A7, SLC7A9, SMARCA4, SNRPD1, SNX1, SNX4, SPO11, SPP1, SPTBN1, STRN, SYNJ1, SYT1, TACR2, THUMPD3, TNFRSF11A, TOMM7, TOP2A, TOPAZ1, TSG101, TSPO, TUBB4A, TULP3, TXNL4A, USP14, UTP23, VPS4B, WDR37, WHAMM, XAB2, YBX1

Column: NIHMS1554664-supplement-Sup_DataSet_4.xlsx-GO_ASD_FB-Unnamed_21
Genes (153): ABCG1, ADAM10, ADH7, ANO8, APOA4, ARFGEF1, ATM, ATP6V0A4, BAX, BCAR1, BMAL1, BMPR2, BRCA1, BRIP1, CAMK2A, CAPZA1, CBLN1, CBX3, CC2D2A, CCSAP, CDC50A, CDH13, CDIPT, CHDH, CHRNA3, CHRNB4, CHST12, CIC, CILP, CIRBP, CKB, CLU, CNR1, COL12A1, COPS9, CORO1C, CPAP, CRMP1, CSNK2A2, CTTN, CYP2D6, CYP3A7, DCAF13, DDX5, DDX54, DHFR2, DMRT3, ELAVL1, ELP2, ENO2, EPO, ERCC2, ETHE1, EXOSC9, F13B, FGF4, GAB2, GABRA1, GABRB2, GABRB3, GMCL1, GPSM2, GSDME, GSTP1, GYS2, HDAC1, HLTF, HTR2A, IGF1, INPP5K, ITIH3, KALRN, KAT5, KCNQ2, KLF15, KPNA2, KRT31, KTN1, LIAS, LIPG, LRP2, LTBP4, LYPLAL1, MAG, MAK, MAPK3, MARCHF1, MEIOC, MGRN1, MICAL1, MSH4, MVK, MYLK2, NCKAP1, NDC1, NEBL, NFATC4, NFKB1, NICN1, NOP16, NPLOC4, NR1H4, NTRK3, OPA1, PACSIN3, PIAS4, PIN1, PITX3, PLA2G2F, PSD, PSEN2, PTEN, PTPA, PTPN23, RAB21, RAB3GAP1, RAB6A, RABEP1, REC8, RECQL5, RHOA, RNF111, RNF212, RNF7, RPS6KA1, SCYL2, SEMA5A, SHOX2, SLCO2A1, SLIT2, SMAD3, SNRPA, SNRPG, SPAG5, SPTB, SSX2IP, STAMBP, SUFU, SULT2A1, TAOK2, TBC1D17, THRAP3, TMED5, TNFSF11, TRIM21, TRPV1, TULP3, USP10, VDAC3, WDR62, XPC, XRN1, ZEB1

Column: NIHMS1554664-supplement-Sup_DataSet_4.xlsx-GO_ASD_FB-Unnamed_22
Genes (151): ABCC2, ABL1, ABTB1, ACOX1, ADAM8, ADNP, AFDN, AGO2, ALX4, APOA1, APOA5, APOB, APOC3, ARB2A, ARID1A, ATF6, ATM, ATP11B, ATP5F1A, BIRC3, C12orf57, CACNG5, CACTIN, CADPS2, CAVIN2, CCNE1, CELF2, CFAP298, CHST14, CIC, CLIP3, CLOCK, COL7A1, CPS1, CYP11B1, CYP3A5, CYTH2, DHFR, DHX8, DNLZ, DNM2, ELP4, EPB41L4B, EPHB1, FAM13B, FBXW7, FCN1, FNBP1L, FSHB, GABRG3, GABRR1, GAK, GDPD1, GK5, GMDS, GNAI1, GNAT1, GPATCH3, GPR3, HERC1, HES1, HIPK2, HJV, HMGA2, HMGCS1, HOMER2, HOXA3, HS6ST1, IFT25, INPP5K, KCNK2, KCNQ2, KMO, LAMB1, LAMB2, LEP, LIMS2, MAEA, MAP1A, MAPK1, MAPK8, MAX, MCM2, MKKS, MOCS1, MSTN, MTO1, NCKAP1, NECAB3, NEIL2, NHERF1, NOC4L, NOP58, NOTCH1, NSF, NT5C2, PCDH12, PIK3CB, PLA2G4D, PLXNA2, PLXNA4, POLR2A, PPARGC1A, PPIE, PPP4R4, PRKCD, PSEN1, PSMC4, PSME4, RABL2B, RARRES2, RHOA, RNF34, RNF4, ROCK1, RPH3A, SAXO1, SCN1B, SEZ6, SH3YL1, SHANK1, SLC1A3, SLC7A14, SMYD3, SNCA, SNX9, SPPL2A, SPTBN1, STYX, SULT1A1, SUMO2, TAOK3, TATDN2, TBC1D12, TGFB1, THEMIS, TNN, TNNT1, TOB1, TOE1, TTBK2, UBE2W, UCN, UGGT1, UNC13A, UNC45A, USP31, VHL, WDPCP, XRN2, ZMAT2

Column: NIHMS1554664-supplement-Sup_DataSet_4.xlsx-GO_ASD_FB-Unnamed_23
Genes (145): ABCA1, ABCB1, ACAT1, ACVR1, ADAP1, ADD2, ADH1B, AHSG, AMBRA1, ANAPC4, APOA4, APOE, ARAP2, ARHGAP31, ARHGAP35, ATP10B, ATP2B4, ATP5MF, B3GNT3, CACNA1S, CACNG4, CACYBP, CAMK4, CARD8, CD34, CHD1, CHMP2A, CHMP4A, CLCA1, CNOT1, COL9A3, CRB1, CTDP1, CTNNA2, CXCL10, CYLD, CYP2C18, CYP2S1, CYRIB, DAB2IP, DDX27, DFFA, DHX9, DNM1, DSP, E2F1, EGLN1, EGR1, EHD1, EHHADH, EME1, EPHB2, FGF1, FGFR1, FOXC1, GORAB, GRIK4, HSP90AB1, HSPA6, IFT20, IFT57, IGF1, JMJD6, KCNC1, KDM1B, KDM2B, KIF16B, KSR1, LEMD3, LHX3, LIMCH1, LMAN1, LMAN1L, LSM14A, LSM6, MAG, MAP1A, MDK, MIF, MOV10L1, MRTO4, MUTYH, MYH10, NCKIPSD, NDUFS1, NFKB1, NLGN1, NUBP2, OPRK1, OXT, PDPK1, PGR, PLA2G4D, PLA2G4F, PLB1, PLEK, POLDIP3, POMC, PPP3CA, PRPH2, PSEN2, RAD51C, RASA1, REST, RIMS1, RNF212B, ROCK1, ROCK2, RYBP, SFRP4, SH3GL3, SLC4A7, SMAD4, SPTB, SRRM1, ST20-MTHFS, STAC3, STX11, STX12, SULT6B1, SYNJ1, SYNJ2, TBP, TBX20, THUMPD2, TINF2, TNR, TRIM58, TRIOBP, UBE2R2, UBE3A, UBR2, UFD1, USP19, USP42, USP7, VAMP8, VIL1, VPS35, WASL, WBP11, WHAMM, WNT11, XPNPEP1, YEATS4

Column: NIHMS1554664-supplement-Sup_DataSet_4.xlsx-GO_ASD_FB-Unnamed_24
Genes (140): ACOX2, ACTB, AGO3, APC, APOA1, APOC3, APP, ARFGEF1, ARNT, ATMIN, ATP2C2, BAIAP2, BASP1, BEST2, BORA, C12orf57, CAMSAP3, CAPZA1, CAV1, CBLN1, CD8A, CDK9, CEACAM1, CHADL, CHD6, CHEK1, CHRNA3, CLCA4, CLDN16, CLIC5, CLTC, CNN2, CNTNAP1, CTDP1, CUL3, CXCL12, CYP7B1, DDHD2, DDX31, DLG1, DNASE1L3, DNM2, DPYSL2, DRD4, DSC2, DUSP6, EDN1, EIF3D, EPHA1, EXOC1, FBXO2, FN1, FOXC2, FOXP1, FXYD3, GALR1, GRHL2, GRID2, HMGN1, HSF2, IHH, ITGA4, KIF3A, MAGI2, MAPK1, MCM6, MEIOB, MFAP2, MYOC, NAAA, NCSTN, NDST4, NEFH, NEK4, NEURL1, NHERF1, NKD1, NLGN1, NOP58, NOS1, NOS3, NPC2, NR4A3, ORAI2, P2RX2, P2RX7, PABPC1, PARK7, PARP1, PASK, PICK1, PID1, PLA2G1B, PLA2G3, PLA2G4F, PLB1, PRKAR1A, PRPF18, PTPRZ1, RADIL, RANBP3, RASSF1, RHOA, RNF4, RPH3A, RPN2, RSAD2, SC5D, SCAP, SCYL1, SERPINB12, SF3B2, SIDT2, SLC26A5, SLC9A1, SMARCA4, SNX29, SORBS1, SP1, SPOCK3, SSB, SULT1A2, SULT1E1, TAX1BP1, TGFB2, TMBIM1, TMOD2, TNFSF11, TNNC1, TRIM46, TUT4, UNC13A, UNC45B, USP5, WDR1, WNT1, WNT5A, WNT8A, YOD1, ZNHIT6

Column: NIHMS1554664-supplement-Sup_DataSet_4.xlsx-GO_ASD_FB-Unnamed_25
Genes (140): AADAT, ABCG2, ADH5, ADORA2A, AGO3, ANXA1, APOA1, APOBEC3F, ARHGDIA, ASPG, ATP8A1, BASP1, BIRC2, BMP4, BMP6, BMPR2, BSN, C6, CA14, CAMK2A, CBY1, CDKN2A, CELSR1, CEP120, CHRNA3, CHST4, CHSY3, CLTC, CNTN4, CNTNAP2, COL5A1, CPB2, CTNNA2, CTNND2, CTU1, CXCL2, CYP27B1, CYP8B1, DAB2, DAZAP1, DDO, DDX20, DEPDC1B, DHX32, DMRT3, DUSP12, EFNB3, ERLIN1, ESPL1, ESRRB, EXOC1, FBXO6, FLOT2, GLI3, GNAI2, GNAT1, GPAM, GPR107, GRB2, GRIA4, HCK, HFM1, HIF3A, HIP1R, HIPK2, HMGB2, IL21, INO80, ISCA1, JPH4, KCNQ1, KDM3A, KIF17, KIF3C, KLHL12, LAMA1, LDAH, LEF1, MAP1A, MAP2, MBOAT1, MCOLN1, MRPS10, MYH7, NACA, NCAPH2, NCK1, NRP1, ODAD2, OPTN, PACSIN3, PCGF6, PDIA6, PLA2G1B, PLCG1, PNPT1, POLR2A, PPARD, PPP1R1C, PPP4C, PSEN1, PYGL, RAB3A, RAPGEF4, RASGRP2, RBPJ, RHOA, RPS27A, SART3, SCP2, SDC4, SH3GLB1, SHH, SLC11A1, SLC1A2, SLC26A4, SLC66A1, SLC8A1, SNCA, SNRPD1, SRI, SRPK1, STBD1, SUMO1, SYNJ1, TOR1A, TRIAP1, TRIM37, TUBB1, UBA52, UQCC1, USP36, USP4, VCP, VIL1, WIPF1, WNT11, WNT5A, XRCC5, YBX1

Column: NIHMS1554664-supplement-Sup_DataSet_4.xlsx-GO_ASD_FB-Unnamed_26
Genes (137): AACS, ACVR2B, ADAM9, ADAMTS2, ADD2, ADIPOQ, AGO2, AGO4, ANKRD53, APOA1, APOA4, APOA5, APOE, ASPM, ATP1A2, BBS9, BMP4, BMP6, C1QTNF1, CACNA1S, CAPN3, CASP3, CC2D2A, CD59, CD8B, CDC20, CDK5RAP1, CDON, CENPX, CEP76, CHRNA3, CHRNB2, CKAP2, COMP, COMT, CRY2, CTNS, CYP2B6, DAB2, DDX20, DDX43, DHX8, DOC2A, ECHDC2, EFNA1, ERBIN, ESRRB, FBXL5, FEZF2, FHOD3, GPAM, GPAT4, GPX1, GSK3B, GSTP1, HACD3, HDAC4, HMGA2, HNRNPC, HS2ST1, IL1B, INSR, ITPR1, JAK2, KCNA1, KDM3A, KIRREL1, KLF2, LAMA5, LIMD1, LMO7, LPCAT4, LSM3, LSM4, MADD, MAP1A, MCUR1, MET, MICAL3, MKNK1, MMP9, NAT8, NAV3, NCF4, NEFM, NFKBID, NFYB, NPC2, NRP2, NRXN1, NRXN2, NSMAF, PARK7, PHF10, PHLPP1, PICALM, PLA2G4F, PPP3CA, PRKCD, PRSS12, PSD, PTN, PTPRR, PUM2, RAC1, RBBP4, RBP2, RHEB, RPS3, RSAD1, SART3, SCN5A, SLC26A3, SMO, SPTBN5, SSB, SULT1C4, SUMO1, SUN2, TAB1, TACR1, TAPT1, TBPL1, THY1, TMCC2, TMEM38B, TMOD2, TRIM9, TRIOBP, TRMT44, TTLL6, UBE2D3, UNC13A, USP19, USP33, USP34, WDR6

Column: NIHMS1554664-supplement-Sup_DataSet_4.xlsx-GO_ASD_FB-Unnamed_27
Genes (135): AAAS, ACO1, ACTG1, ACVR1C, ADH4, ANKRD54, ANO2, ANXA2, AP2M1, APOA1, APOA4, APPL2, ARHGEF1, ARID4A, ASPA, ATF4, ATP8B3, AVIL, B9D2, BECN1, BIRC2, BRIP1, C12orf57, CAD, CEP192, CHD1, CHRNB4, CLEC7A, CTSZ, CYP2F1, DAG1, DAO, DAP, DCLK2, DEF8, DGKI, DHX38, DHX9, DLG1, DNAJC3, ENDOG, EVI5, FABP3, FBXL5, FOXA1, GABRB1, GABRP, GEMIN2, GPD2, GRM7, HAP1, HDAC1, HIPK2, HNRNPM, HNRNPU, HS3ST3A1, IL7R, ITCH, JAG1, KCNJ5, KCNK16, KCNK2, KCNN2, KIF2A, KLHL41, LAMC1, LAT, LETMD1, LIN28A, LRP1, LRRK1, MAPK8IP3, MTMR2, MUS81, MYCN, MYOM1, NCOA1, NCOA3, NEUROG1, NKX6-1, NODAL, NOTCH1, NSF, NUSAP1, OPRK1, OPRM1, PIN1, PLA2G4E, PLAAT3, PLEK2, POLR3K, POR, PPEF2, PPIH, PPP1R3C, PPP2R5E, PPP3CA, PRODH2, PTEN, RBM7, RBP1, RCN1, RDH10, RDX, RFC1, RIMS4, RIOK2, ROBO1, ROBO3, ROCK1, ROCK2, RYBP, SATB2, SCAMP1, SCN11A, SERPINH1, SLC7A9, SLC8B1, SMARCA2, SMARCC1, SNAP91, SPEN, SPOP, SPTB, SPTBN1, STXBP1, SWAP70, TBX5, TEX14, TFPI2, TSC1, TUBB4A, USP35, WASL, WT1

Column: NIHMS1554664-supplement-Sup_DataSet_4.xlsx-GO_ASD_FB-Unnamed_28
Genes (130): ABHD17B, ACTN2, ACTR3C, ADORA2A, ADRA1A, ALDH2, ALX4, ANGPT2, AOX1, APOC3, APOE, ARID1A, ATG14, AVIL, BMI1, CA6, CACNA1S, CBL, CCDC6, CCSAP, CENPS, CEP135, CFL1, CHST9, CLCN7, CNIH2, CNTNAP1, CST3, CTTN, CYLD, CYP2A6, DDHD2, DDX46, DNASE1L2, DPYSL2, EGLN3, ELOF1, ELP6, EMILIN1, FCRL6, FGFR2, GNB1, GNMT, GPATCH1, GRIK3, GUCA2B, HLTF, HNRNPM, HTRA2, IL1B, ITM2C, JPH1, KBTBD4, KDM5B, KIF23, KIF3A, LAPTM4B, LGMN, LPAR1, MAGI2, MAP6D1, MAPK1, MAPK3, MND1, MPPE1, MRPL43, MYO7A, NCAM2, NCKIPSD, NECTIN4, NUBP1, OSBPL5, P4HA1, PARK7, PCOLCE, PDPK1, PHF5A, PIAS1, PLA2G4B, PLA2G6, POLR2D, PPP4R1, PRKCB, PRKCD, PRTN3, RAD54L, RARG, RASGRP1, RASSF1, RB1, RBPMS, RHOA, ROBO1, SART1, SBF1, SCP2D1, SLC12A5, SLC4A8, SLC9B2, SLIT3, SLITRK6, SMAD3, SMAD7, SMO, SMPD3, SNCA, SOX4, SP1, SPI1, SRI, SYNJ1, SYT1, TARBP1, TBCC, TMEM86B, TNFAIP3, TNFRSF11A, TNNI2, TRIM21, TSC1, TSPO, TTC28, TWIST1, UBC, USP7, VILL, WDR1, WNT5A, XBP1, YOD1

Column: NIHMS1554664-supplement-Sup_DataSet_4.xlsx-GO_ASD_FB-Unnamed_29
Genes (125): ADD2, ADGRB1, AEBP1, ALDH18A1, ANP32E, APOC1, APOE, APOL1, ARHGAP35, ARL3, ATP8B2, BAIAP2, BMP4, BTBD2, C3, CAT, CCP110, CHRNB4, CISD2, CKS2, CNTD1, COTL1, CYP4A11, DAG1, DAPK3, DCDC2, DDX18, DDX4, DLL1, DNAJB6, DNM2, DRD2, DSC2, DYNLL1, E2F6, EDN1, EGFR, ELOC, ELP3, ENOSF1, EPO, ERH, FAM89B, FBN2, FOXC1, FOXP1, GABRA1, GABRB3, GAK, GAL3ST2, GNAO1, GSC, GSDME, HBZ, HEXIM2, HGD, HIF1A, HTT, ITM2B, ITPKC, KCNC1, KIF2A, LAMP1, LMBRD1, LRP6, LSM11, LSM6, MAP9, MYO3B, NCALD, NCOA3, NKX2-2, NOD2, NOS1, NPPB, NPRL3, NR1D1, NRP1, NRXN2, NSF, NSUN2, PECR, PFN1, PFN2, PGM5, PLA2G4E, PLA2G6, PPP2R2B, PREX2, PRRT2, PTPN2, PTPRQ, RAB3D, RAN, RHBDD3, ROBO2, RP1L1, SEPTIN9, SETMAR, SF3A1, SFSWAP, SHC1, SKP1, SLC2A3, SMPD3, SNRPE, SNW1, SPTB, TAB1, TAF1L, TBC1D5, TGIF2, TMOD1, TP53BP1, TRIM32, TSPO2, TTBK2, TUBB4B, TUBD1, UCHL3, USP40, VILL, VTN, WHAMM, XAB2

Column: NIHMS1554664-supplement-Sup_DataSet_4.xlsx-GO_ASD_FB-Unnamed_30
Genes (119): ABCC2, ABCG8, ACTN1, ADD1, ANXA2, AP2A2, APOE, ARAP2, ARC, ARPC3, ATXN7L3, BACH1, BIN1, CACNG5, CDC73, CDKAL1, CEP55, CHMP4B, CHMP4C, CKS2, CLCN7, COL2A1, COPS5, CPLX1, CPSF4, CRISPLD2, CST11, CTTN, DAG1, DDT, DDX24, DDX43, DLG4, DYNLT2B, DYRK2, EGLN1, EGR3, EIF3E, EIF4A2, EIF4B, EP300, ESS2, FGF10, FOXF1, GATA4, GJA8, GOLGA3, HABP4, HACE1, HDAC4, HMOX1, HS3ST6, HSPB1, HTR3A, HTT, IL18, IRS1, ISG20, KCNA7, KCNH4, KIF3A, KLRK1, LDLRAD4, LGALS1, MALT1, MAPT, METTL2B, MPC1, MTMR3, MYO15A, NCK1, NECTIN1, NR1H2, OGN, OVOL2, PCBD2, PCDH17, PLA2G2A, PLA2G4E, PLEKHA8, PRDX1, PRKAA1, PRKACB, PUM1, RAB3A, RAI14, RANGRF, RBCK1, RBP2, RDX, RNF212, ROBO1, RRM2, SDC1, SESN2, SIRT2, SLC34A1, SLC6A1, SLC8A3, SMARCA5, SMO, SNRPA, SOD1, SOX6, SPX, STIP1, SYBU, TELO2, TMED3, TMIGD3, TMOD1, TNR, TRIM21, TUBD1, WDR1, WDR48, WIPI1, YBX3, ZYX

Column: NIHMS1554664-supplement-Sup_DataSet_4.xlsx-GO_ASD_FB-Unnamed_31
Genes (119): ABCA12, ACO2, ACTA1, ADA, ADAM8, ADD2, AGO4, ARCN1, ASPN, BFSP1, BTBD3, CA1, CA2, CACNG4, CACNG7, CALCOCO2, CAMK1, CHRNA5, CITED2, COL11A1, CTSH, CYP19A1, DDX19B, DDX20, DHX32, DNAJB1, DSCAM, EDNRB, EIF2B1, ELP2, ERBIN, EREG, EXOC1, EYA1, FANCL, FERMT2, G6PC1, GABRP, GBF1, GOLGA2, GPER1, GPR161, GPS2, GSK3A, GUCA1A, HOXD10, IER5, IFT20, INO80C, ITPK1, JUP, KATNAL1, KIF20B, KIF5A, LUM, MACO1, MAPKAPK5, MCMDC2, MEF2A, MRPS35, MUS81, MZB1, NAV1, NDST3, NFATC4, NLGN1, NOX4, NPAS2, NPHP4, NR1H2, NR4A3, NTSR1, OPA1, PDLIM1, PHC3, PIP5K1C, PLA2G2A, PLA2G2E, PLK1, POLR3K, PPARG, PPM1F, PRDX6, PRKAA1, PSMC5, QARS1, RBFOX1, RBP1, RDX, RELA, REM1, RPE65, RPS3, RPUSD4, RWDD3, S100A11, SIX4, SLAIN2, SLC2A1, SLC4A7, SLC6A16, SMARCA2, SMARCA4, SMO, SNU13, SNX13, SOD1, SORL1, SOX30, SPTBN5, STX1A, TP63, TRAF2, USP45, USP7, WDPCP, WNT5A, YY1, ZFYVE26

Column: NIHMS1554664-supplement-Sup_DataSet_4.xlsx-GO_ASD_FB-Unnamed_32
Genes (115): ACTR3, ADAM28, ADD2, ADNP, AHI1, ANGPTL3, AP2A1, APOA1, APP, ARCN1, ASAP3, BEST2, BRAP, C14orf39, CA4, CACNA1I, CCDC88A, CDC45, CEP97, CFHR5, CHFR, CHRNB1, CIDEA, COL1A1, CPEB3, CRP, CTSZ, CYP2C8, DAG1, DAGLA, DCTN1, DHX9, DLG1, EGF, EIF4A1, ERLIN2, FBLN5, FBXO44, FOXP2, FRS2, GABARAPL1, GABRB2, GAP43, GEMIN5, GLRX3, GPS2, GRHPR, GSDMD, HES1, HIF1AN, HOXA1, HOXB8, HSD17B4, HSP90AA1, HTR2B, IDE, KCNN1, KIF14, KLHL12, LRP8, LYRM1, MAGOH, MAPKAPK5, MGA, MNX1, MRPS24, NCS1, NDST2, NF2, NLE1, NUBPL, OSBPL10, PAK5, PAN2, PDGFB, PFN1, PLA2G2E, PLA2G4B, PPID, PPM1A, PPP4R2, PRKCA, PRMT5, PSMA6, PTGIS, RAB3B, RBBP4, RELA, SAFB2, SCAP, SCN1A, SELENOS, SIRT2, SLC12A2, SLC1A1, SNCG, SPTBN5, STAMBP, STYX, TBC1D22A, TBC1D32, TMOD3, TNR, TRAF6, TRUB1, UIMC1, VHL, WASF1, WDR3, WNT8A, XRCC3, ZDHHC8, ZFYVE26, ZMAT5, ZNF365

Column: NIHMS1554664-supplement-Sup_DataSet_4.xlsx-GO_ASD_FB-Unnamed_33
Genes (113): ABCC9, ABCG5, ABCG8, ACP5, ACTB, ACTN2, ALDH8A1, ANGPTL3, AOX1, AP1G1, ARL2BP, ASAH1, BBS4, BTAF1, BTBD2, C12orf76, CACNA1A, CAMSAP3, CCDC92, CHST14, CNTNAP2, CTDSP2, DLL1, DNAJB2, DYNC1H1, EDNRB, EFNA3, EGLN1, EIF2B4, EPB41L5, EPHB2, EPN1, EPX, EXPH5, FERMT2, FOXL2, FRG1, GABRA4, GDI2, GGPS1, GHSR, GLI2, GLI3, GNPAT, GNPNAT1, GPD1L, GRB2, HAX1, HFM1, KCNA7, KIF3C, LARP4B, LDB1, LGMN, MFAP1, MIB1, MINDY2, MYO7A, NCS1, NDE1, NDRG4, NDUFB4, NDUFS2, NLGN1, NOS1, NPC1, NRP1, NRP2, NUCKS1, NUP93, PBRM1, PCDH15, PER2, PHF5A, PICK1, PITPNC1, PLA2G4B, PLCL1, PPARGC1B, PPFIA3, PTPN2, PXN, RAB35, RAD51B, RALB, RAN, RBCK1, RBPJ, RIPK1, RTF1, SCN2A, SDS, SEZ6L, SGO1, SLBP, SLC66A1, SMAGP, SMCHD1, SPTBN1, SUZ12, TMED10, TMOD3, TRMT61A, UBE2B, USP19, USP48, USP8, VTN, WDR18, WDR82, WNT3A, YTHDC1, YTHDC2

Column: NIHMS1554664-supplement-Sup_DataSet_4.xlsx-GO_ASD_FB-Unnamed_34
Genes (108): ABCB1, ABCG1, ABCG8, ACTN2, ADAM2, ADAMTS10, ARL6IP1, ATCAY, ATG12, BBS2, BRCA2, CACNG7, CAPZA1, CASP1, CASP8, CD36, CDC20, CDK5R1, CLCN3, CPPED1, CTNS, CYCS, CYP11A1, DAG1, DBH, DCTN1, DDX17, DDX23, EED, EGF, EHMT1, EIF2AK3, ERG, ERMN, ESR1, EXO5, FAIM2, FBH1, FCER1A, FECH, FGF9, FMN1, FOXJ1, GOPC, GPI, GPR21, GSN, GTF2B, HADHB, HSF1, HTR3C, ID2, INPP5K, ITGA8, KAT2B, KCNT1, KDELR3, LEF1, LGALS13, LLGL2, MED4, MGP, MYO9B, NOAZFP, NPHP1, NPY, OLFM2, PDE6B, PICALM, POLR2D, POP5, PPIE, PSEN2, PSMC3IP, RAD51D, RASD2, RDH10, RPS6KB1, SALL2, SCP2, SEPTIN5, SLC12A3, SLC9A1, SLIT2, SMYD3, SNW1, SPTBN1, SPTBN5, SRSF5, SSBP3, STIL, STXBP3, SULT1B1, TGFBR1, THUMPD1, TMBIM6, TRAPPC12, TRIM25, TULP1, UBB, USP14, USP6, VANGL2, VIRMA, WASF2, WIPI1, WNK1, XPR1

Column: NIHMS1554664-supplement-Sup_DataSet_4.xlsx-GO_ASD_FB-Unnamed_35
Genes (108): ABCA12, ABCG8, ABHD12, ACADVL, ACTN2, AGTR1, AMIGO1, AMPH, APOA1, BBS4, BIN1, C1QBP, CACNG1, CACNG7, CAMSAP2, CARD11, CDK4, CLSTN1, COL12A1, COL8A1, CPSF2, CTHRC1, CTSA, CYP4B1, CYTH4, DBH, DCSTAMP, DDX28, DICER1, DIS3L2, DLX2, DSP, DYNC2LI1, DYRK1A, EDNRA, ENG, ERN1, EYA1, FOXP2, FXN, GABRG3, GAL3ST3, GATAD2A, GLRB, GSN, H1-0, HIGD1A, HILPDA, IL6ST, JUP, LCMT2, LLPH, LSS, MAP2, MAPK3, MAPT, MCFD2, MYL3, NAGK, NFKBIA, NKX2-1, NRBF2, NUP62, PDAP1, PIAS4, PITPNM1, PLEKHB2, PNN, PPL, PPP1CA, PRKCD, PSMC5, PSME1, PTH, PTN, PTPN1, RAP1A, RB1, RNF2, ROS1, RRP15, SCPEP1, SDSL, SEC23A, SEMA3A, SLC18A3, SLC2A1, SLC6A15, SLITRK3, SLX4, SPOPL, SPPL2A, STRN4, TFDP1, TG, TOP2A, TP53, TRAF3, TRH, TRIB2, TSG101, TTBK2, TWF1, USP15, WBP11, WDR19, YBX1, ZNF593

Column: NIHMS1554664-supplement-Sup_DataSet_4.xlsx-GO_ASD_FB-Unnamed_36
Genes (110): ABCA1, ABCA12, ABCB11, ABITRAM, ABL1, AHI1, AMPH, ANO2, ARL3, ARNT, AUH, AXIN1, B4GALNT1, BBS2, BMPR1A, BPNT2, BUD23, CACNB2, CHD8, CHMP1B, CHUK, CIMAP3, CLSPN, CNOT9, COL1A2, COL9A1, CPLX3, CTSZ, DAB2, DDX18, DDX41, DES, DNM2, DNTT, DRD2, EDN1, EIF4G2, ELP5, EN1, ENPP1, EPHB3, EPS8, ERBB3, FDPS, FGF4, FIGNL1, FLRT1, GABRA4, GABRR2, GLE1, GLI2, GRAP2, GRID1, GZMA, HDAC1, HEXB, HMGB1, HSF1, IDUA, IFT172, IMPDH1, INO80E, ISCA2, IST1, JTB, KCNN1, LAMTOR1, LDLRAP1, LEO1, LIMK1, LRAT, MAPK8IP3, MYL12B, MYO15A, NOL3, NPPA, NPTX2, NRG1, NTSR1, PGM1, PIP4K2A, PLEK, PLS1, PPP1R3B, PRPF6, PTH, RIMS3, RNF8, RPGRIP1L, SDHA, SEMA3C, SEMA4D, SF3B2, SKP2, SLC34A2, SMO, SNCA, STX4, SYK, TIE1, TOP2A, TP53, TRIM21, TSHR, TWF1, UBA52, UBE4B, USP37, WSCD1, XRCC2

Column: NIHMS1554664-supplement-Sup_DataSet_4.xlsx-GO_ASD_FB-Unnamed_37
Genes (106): ABCA5, ABCG1, AFDN, ALAD, APP, ARF1, ARFRP1, ARHGAP5, ARID4B, AVP, BAIAP2, BBS4, BRD4, CASQ2, CCDC3, CCNA1, CELSR1, CHRNA3, CHST13, CLCN3, CLN8, CLP1, CRISPLD2, CRNKL1, DDX42, DHX32, DNASE1, DOC2B, DRD3, EGLN2, EIF2B2, EPB41L2, EPS8, FBN1, FBXO25, FGF8, GABRB3, GINS1, GNAI2, GOPC, GRIN2A, GRIP1, GSK3B, HOXD9, IFT122, IL6, IMPG1, KIF9, KLC2, LAMTOR1, LAT, LBX1, LCN2, LIMD1, LRP1, MAPKAP1, MAPT, MC4R, MFSD2A, MRPS27, MRPS34, MTMR9, MVD, MYH7, NCS1, NDN, NDUFV1, NFRKB, NLE1, NPC2, NRP1, NUDT21, PEF1, PFKM, PIN1, PLEKHH2, POR, PPP2R2D, PPP3CB, PREX1, PRKD2, PRKN, PSMA2, PSMD8, RAD54B, RAN, RPS16, RPS27A, SCN3B, SLC12A1, SLC26A8, SMC3, SORBS3, SPAG5, SRI, STRA6, STX1A, TBC1D22B, TRIM21, TTBK1, TULP3, TUT4, USP44, VAMP8, WIPI2, ZFAT

Column: NIHMS1554664-supplement-Sup_DataSet_4.xlsx-GO_ASD_FB-Unnamed_38
Genes (99): ABTB3, ACTB, ADAM17, ADGRF5, ADRA1A, ANO8, APIP, APOA2, APOB, BCAR3, BCS1L, BPTF, BTBD3, CDC40, CDC42EP4, CEP131, CHRNA4, CHST15, CLIC5, CLNS1A, CLU, COL7A1, CTDNEP1, CYLD, CYP17A1, CYTH2, DDB2, DENND1A, DHX35, DKK1, DMTN, DYNLL1, FASN, FGFR1, FGFR4, FITM1, FOXC1, FOXF1, HAVCR2, HOXD10, HTR3E, IGSF9B, JOSD1, KCNA2, KCND3, KCNJ1, KCNT1, KPNB1, LEF1, LIMD1, LRAT, LRRC4, LRRCC1, MEPCE, MFAP4, MYO3A, NCSTN, NODAL, NTM, NUP62, NUS1, OSCAR, P2RX3, PAPOLA, PASK, PITX2, PNRC1, PPP1R3A, PPP2CB, PPP3R1, PSMD3, PXDN, RASAL1, RBPJ, RHOB, ROS1, SCN1A, SDC4, SERPINA1, SH3BP1, SHH, SMYD2, SQSTM1, STK17B, SUFU, SYCP1, TANK, TBC1D1, TEX15, TGFB1, TRIAP1, TSLIG1, TUBA1B, TXNDC9, UNC13B, VIL1, VPS35L, VPS4B, WNT8B

Column: NIHMS1554664-supplement-Sup_DataSet_4.xlsx-GO_ASD_FB-Unnamed_39
Genes (99): ABCG1, AGO4, AKAP9, ANKRD53, ASCL1, ASIC1, BAZ2A, BFSP1, C2CD2L, CA10, CACNG1, CADPS2, CARMIL2, CCDC146, CCR2, CDC50A, CDH5, CHIA, CHMP2B, CLP1, COL4A3, CRHBP, CSK, CTTN, CXCR4, CYP2U1, DBP, DCP1B, DTL, EFEMP1, ELOVL6, EPB41L2, EPHB2, FBN2, FBXO4, HAND2, HNRNPC, HNRNPU, HS3ST4, HTR3D, IL10, INPP5B, ITPR2, JUP, KAT5, KCNMA1, KIF16B, KIF18B, KLK6, KLK8, KPNB1, LDB3, LDLRAP1, LIMK1, LYN, MEGF8, MYO9A, MYO9B, NBN, NFE2L2, NOTCH1, NPHP1, NUP133, NUP98, OPCML, OPN1SW, OTULIN, PAK5, PHKG2, PLXNA2, PPP1R1B, PPP1R2, PPP1R9B, PRKAA2, PRMT2, PTPRZ1, PUS1, RPGRIP1L, SART3, SLC12A7, SLC25A40, SLC2A1, SLC46A1, SLC4A8, SNRNP70, SNX19, SOX17, SPO11, SYCE3, TAB1, TMEM64, TPRN, TRIOBP, UQCRFS1, USP20, WDFY1, WDFY3, ZMIZ1, ZNF462

Column: NIHMS1554664-supplement-Sup_DataSet_4.xlsx-GO_ASD_FB-Unnamed_40
Genes (96): ACVRL1, ADORA1, AGL, AHI1, ALDH1A2, ANXA2, AP3B2, APOA2, APOE, ARHGAP9, ARSB, ATP9A, BAIAP2L2, CCAR2, CETN3, CHEK1, CHST6, CITED2, CLCN2, CNTN2, CPNE3, CRH, CTSH, CTTN, DAB2IP, DCT, DDX24, DES, DHCR7, DNMBP, EIF4E, EPHA4, ESPL1, ETFDH, EVI5, EXOSC7, FBXL2, FGFR1, FN1, FOLR1, FOXH1, FYCO1, GABRA4, GABRD, GBX2, GEMIN2, GPSM1, GSK3B, HIPK1, HSF1, IFT20, KIF14, KIF9, LAMB2, LRP6, LSR, MCM4, MDGA2, MET, MGAT4D, MSH4, MYH9, MYRF, NKX2-1, NSG1, NSUN3, NUP107, OBSL1, PALD1, PIAS2, PICK1, PITPNA, PLEKHM1, PPEF2, PPP1CC, PSMC6, PSMD11, RAC2, RASA1, SDS, SHH, SHTN1, SMARCC1, SPG11, SPTBN4, STC1, TIMM21, TRPV4, TUBGCP3, UNC79, UROC1, USH1G, USP8, VDAC3, YJU2, ZC3H12A

Column: NIHMS1554664-supplement-Sup_DataSet_4.xlsx-GO_ASD_FB-Unnamed_41
Genes (95): ABCA1, ABCG1, ALDOC, APOE, ARL13B, ARRB1, ATN1, ATP11B, BIN3, BRIP1, C9orf72, CACTIN, CALB1, CBS, CCNT2, CCSAP, CDH11, CEP55, CHL1, CHRNB2, CNTRL, COL4A1, CTNNA3, CTTN, CYP3A4, DAB2IP, EFNA1, ERCC2, F2RL1, FBXO32, FLNC, GABRR2, GBF1, GJC1, HPN, HS6ST3, HSPB1, IRS1, KDELR1, LLGL1, LMOD3, MED30, MINPP1, MYH7, MYH9, NOX4, NRXN2, NSUN4, NT5E, OSBPL2, P2RX2, PAN3, PEX19, PITPNB, PRC1, PRDM1, PRG4, PSMA3, PSME4, PXN, RAB3A, RBL1, RFESD, RNF20, ROBO2, RPP25, SHH, SLC1A3, SLC1A4, SLC25A3, SLC8A3, SLITRK6, SNX5, SOX9, SP1, SRF, SRPK1, STARD4, STRN3, SUZ12, TCOF1, TM6SF2, TMOD2, TULP3, UBC, UNC13A, UNC45B, USP3, VIL1, WNT5A, XAB2, YEATS4, ZFP36L1, ZFYVE1, ZNF326

Column: NIHMS1554664-supplement-Sup_DataSet_4.xlsx-GO_ASD_FB-Unnamed_42
Genes (94): ABCA1, ANK3, ARPC1B, ASAP3, ASIC1, ATP2B4, BAG3, CA3, CACNA1A, CARHSP1, CCDC88A, CDC50B, CEACAM1, CHMP2B, CHRNG, CKB, CLIC5, COPE, CPEB1, CPLANE2, CYP2E1, CYP3A7, DDX49, DLX5, DNAJA2, EPHA2, EPHB2, EXOSC5, FASTKD2, FBXW5, FOXM1, HES3, HIP1, HNRNPM, HOXA9, HSP90AB1, HSPA8, IFI16, JAG2, KIFBP, LHPP, LMNB1, LMOD1, MAEA, MAP2K5, MTHFS, MTMR2, MYLK2, NEB, NEDD1, NID1, NKX2-2, NPHS1, NRAP, OLFM2, OPRM1, PALLD, PARD3, PCGF6, PCYOX1, PGM2, PHB1, PIP4K2C, POLE, PPP3R1, PRPF31, PSEN1, PSMB5, PTN, PUM1, RET, RPH3A, RUVBL2, SERPINE1, SHH, SLC2A3, SMARCD3, SMC2, SOAT2, SREBF2, STARD3, SULT1C3, SYK, TACC2, THSD4, TMED10, TSEN54, TUBA4A, USP21, UVSSA, VASH1, VEGFA, VPS4B, WDR19

Column: NIHMS1554664-supplement-Sup_DataSet_4.xlsx-GO_ASD_FB-Unnamed_43
Genes (92): ABCA1, ABCG4, AGTPBP1, ANXA1, AQP5, ARFIP2, ASCL1, ATP1B3, BET1, BNIP2, CAMK1, CAMSAP1, CCNT2, CFAP410, CLCC1, CLCN2, COBL, COL14A1, COMMD9, CPOX, CTNNA3, CTNND1, CYP11B1, CYP1B1, CYP2C9, DDX1, DGAT1, DLG2, EBNA1BP2, EDN1, EIF4H, EPM2A, F2RL1, FBXO27, FTH1, GABRA5, GRIN2D, GRIN3A, HACD1, HCK, HIP1, IMPACT, KCNA5, KIF16B, LMO4, LOX, LTBP2, MBD3, MINDY1, MOV10, MPC1, MTMR4, MYO9B, NDC1, NDUFV2, NOLC1, NUP62, PAPOLB, PCF11, PEF1, PPARG, PPP2R2A, PRKCD, PRNP, PSMC5, PTN, PYDC1, RARRES2, RASAL1, RDH5, SERP1, SF3A1, SLC13A1, SLC2A8, SNTA1, SS18L1, SUGP1, SULT1A1, TEX14, TMEM107, TPX2, TRAK2, TRIM36, TRIM68, TRPC4, TYW2, UGP2, VSTM2A, WDPCP, YY1, ZNF268, ZW10

Column: NIHMS1554664-supplement-Sup_DataSet_4.xlsx-GO_ASD_FB-Unnamed_44
Genes (88): ABAT, ACTR2, ADAT2, ADIPOQ, ADORA1, ANK3, BCO1, BMPR2, BUD31, C5, CCNF, CENPF, CFAP36, CFL2, CLU, CYGB, CYP2C8, DAB2IP, DDX17, DNM1, DUSP3, EIF2B5, ELOC, ENPP1, ESS2, EZH2, G3BP2, GDNF, GNB5, GSK3B, HAP1, HEY1, HRC, HSP90AA1, INSR, KAT5, KCNJ13, LAMB3, LATS1, LEO1, LMOD2, MAPK14, MCRS1, MET, MICAL1, MITD1, MRPL22, MTSS2, MYO15A, NLE1, P2RX7, PCBD1, PCSK9, PDGFRB, PDZD7, PEBP1, PELI3, PHKB, PIN1, PLK4, PSMA6, PTCH1, RAB24, RBPMS, RFX3, RIGI, RYBP, SCN5A, SDK1, SEC23IP, SLC12A4, SLC27A5, SLC4A10, SLC6A16, SRF, STAT5B, SULT1C4, SUMO1, TECTB, TNR, TPX2, TRPC6, TUBGCP6, USP12, WASF3, WNT2, YBX3, ZFHX2

Column: NIHMS1554664-supplement-Sup_DataSet_4.xlsx-GO_ASD_FB-Unnamed_45
Genes (88): ABTB2, ALOX15, ANAPC5, APBA1, ARFIP2, ARHGAP10, ARSB, ARV1, BACH1, CA4, CACNA1A, CDC20, CEP170, CHRNA7, CXCL12, DACT1, DMC1, DPYD, DTX3L, EEF2K, EPHA5, ERCC4, FAT4, FBP2, GABARAP, GBF1, GEMIN5, GLI2, GLI3, GRIN3B, HES1, HMGCR, HOXA5, IFT122, IFT140, KAT6A, KCNK5, KRT17, LEP, LMOD2, LYN, MED16, MFAP5, MYH7, MYL6B, NCR1, NFIB, NFKBIA, NLRC5, NOA1, NOS1, OTULIN, PPP1CA, PSEN1, PTCH1, PTK2B, PTPMT1, PTPN2, PXN, RAB11FIP4, RBM28, RTKN, SATB2, SDSL, SETX, SLC12A2, SLC12A5, SLC34A3, SLC9A1, SLCO1A2, SNU13, SNX14, SON, SPAG4, SPOCK1, SQSTM1, STAM, STRA6, SULT1A4, SYCP3, TGFBI, TMOD1, TRPC4, WASHC2C, WASL, YRDC, ZEB1, ZEB2

Column: NIHMS1554664-supplement-Sup_DataSet_4.xlsx-GO_ASD_FB-Unnamed_46
Genes (84): ABCA7, ACTR1B, ACTR3C, ACVR2B, AIMP2, AQP7, ARRB2, BTRC, CCNK, CFL1, COL21A1, COL5A2, CREB3L1, CXCL12, CYP1B1, DAB2IP, DDX50, DNMT3A, DOK1, DPEP3, DUOX2, ECI1, EPB41L4A, EXOC1, EXOC4, FHOD3, GOLGA2, GOSR2, GPHRA, HADHA, HAP1, HNRNPC, HRH2, IFT54, KCNC4, KHDRBS1, KLKB1, LEP, LHFPL5, LSM5, MEF2C, MYBPH, MYH9, MYO5A, NKX6-2, NPC1, NRIP1, PAWR, PLK2, PLPPR5, POLR2F, PPP1R3B, PSMC2, PSME2, PTPN2, PTPN5, RAB15, RACGAP1, RBP4, REST, RNF168, RPL19, RUVBL1, SEMA3C, SLC25A24, SLC9A1, SNAPIN, SPA17, SPHK1, SREBF1, SREBF2, STRN4, TACC1, THY1, TJP1, TMEM67, TRRAP, TSPAN2, TYW1, UCHL1, WASHC2C, WNK4, WNT3, XPO1

Column: NIHMS1554664-supplement-Sup_DataSet_4.xlsx-GO_ASD_FB-Unnamed_47
Genes (83): ABL1, ADIPOQ, AMN, ANKRD33, APOC2, AQP6, ARIH1, ARPC1B, AVIL, BACE2, BAZ1A, BCHE, BEST3, C1QBP, CA7, CACNA1A, CDH23, CELSR1, CFL1, CHRNB4, COL15A1, CPAP, CYB5R4, CYP2C9, CYP4B1, DDX17, DDX20, DHCR24, DIS3, DUSP16, EPHB1, EPM2AIP1, FEZF2, FOXC2, FXN, GABRP, GRID2, HES5, KCNN1, LEO1, LIMK1, LPL, LRIF1, LRP2, LRTM1, MAEA, MAP9, MARK2, MYO18B, MYO1C, NCK1, NCOA1, NFS1, NKX2-1, NLRP12, OSBPL8, P3H4, PDPK1, PLOD3, PSMA7, PSMC6, PSMD14, RAN, RANGRF, RHEB, RPL5, RUVBL2, SHARPIN, SLC25A24, SNX17, SORBS1, SPTBN2, STATH, SYTL2, TGIF2, TIAM1, TRPC3, TTC8, TWNK, ULK1, USP16, VTN, ZC3H12A

Column: NIHMS1554664-supplement-Sup_DataSet_4.xlsx-GO_ASD_FB-Unnamed_48
Genes (79): ABL1, ACAP1, ACTR5, ADIPOQ, AEBP1, AGR2, ANO1, ANXA2, APOH, ATF3, ATG9B, BMI1, CACNA1A, CASQ2, CCL7, CDCA8, CDKN2A, CETN3, CIDEA, DHX35, DHX40, DLG1, DLL1, DMRTC2, DNAJA1, ERBB4, FASN, FASTKD3, FBXW7, FZD5, GSAP, HNRNPA2B1, IFT25, ISCA2, JOSD2, KCNJ5, LSM6, MRPL28, MYBPC3, MYL4, NCAN, NR1I2, NRG1, NRGN, NRP1, NUFIP1, P2RY1, PARK7, PFN4, PLCZ1, PLK1, PPP1R2, PPP3CB, PRRX1, PTPN6, QPCT, RAB34, RBP4, RBP5, ROPN1, RTEL1, SCNN1G, SLC23A2, SMYD3, SNCA, SPOCK1, SPTBN2, SRSF1, SYT1, TANC1, TCTN2, TESK1, TGFB2, TPGS1, TRIM32, TUBGCP2, USP47, VILL, ZMAT5

Column: NIHMS1554664-supplement-Sup_DataSet_4.xlsx-GO_ASD_FB-Unnamed_49
Genes (79): AKT3, ALKBH3, AMT, AQP2, ASPM, ATP11A, ATXN1, BCL11A, CA5A, CAPZA3, CCL2, CCND1, CDC6, CHIC2, CITED2, CKS1B, CLN3, CNTROB, COMMD7, CTSD, CXCL12, DDX5, FDX2, FEZF2, FHOD3, FXYD3, GAS6, GFAP, HVCN1, IQCB1, IRS2, LHX3, LLGL2, LRP8, MAEL, MAPK1, MYO9B, MYSM1, NAT10, PALMD, PGS1, PITX3, PLN, PLXNA2, PNPLA2, PPP3CB, PRKD1, PSMC3, PSMC5, PTCH1, PTPA, PXDN, RAC1, RAP1A, RBFOX2, RDH12, RECQL5, RHO, RLBP1, RNGTT, RPS5, SASS6, SCN1A, SDK1, SMARCD3, SMCHD1, SOX4, SPTBN4, STRC, SYTL1, TACR1, TBX1, TCF4, TLR2, TNKS, TREM2, UBB, USP14, WDR45B

Column: NIHMS1554664-supplement-Sup_DataSet_4.xlsx-GO_ASD_FB-Unnamed_50
Genes (77): AREG, ATF1, ATM, BMPR1A, CA8, CAPZA2, CCL1, CDC23, CDK5RAP2, COL5A1, CTR9, CYP1A1, CYP26C1, CYP2S1, DDX5, DZIP1L, EBF4, EFTUD2, EPHB1, FARP1, FBXW8, GART, GCOM1, GLI1, HACD3, HIF1AN, IP6K2, KCNJ5, KCNS1, KRT17, L2HGDH, LAMP1, LRRTM3, MICAL1, NAGLU, NPC1, NRIP1, NUP153, OSR2, OTULIN, PALB2, PATL1, PCGF5, PDCD6IP, PDXP, PFN1, PHF5A, PICK1, PLPP1, PPP1CC, PROX1, PTP4A1, RUVBL2, RYR2, SCNN1B, SEC14L2, SH3BP1, SLC26A4, SMAD7, SNCA, SNX27, SREBF2, SSX2IP, SYT2, TNR, TRAIP, TRIM46, TRIOBP, TTYH3, TUBG1, UNC119B, USP1, VWA8, XAB2, YPEL5, YTHDC1, ZNF365

Column: NIHMS1554664-supplement-Sup_DataSet_4.xlsx-GO_ASD_FB-Unnamed_51
Genes (77): ABCC9, ADORA1, ANKZF1, APAF1, APOC2, ARHGEF10L, ASCL1, AURKA, B4GALT2, CA13, CETN1, CFL1, CHRNA2, CLCA2, COQ9, CRABP2, CYP1A2, CYP7B1, DCTN3, DDX4, DGAT1, DHX58, EFNB3, EIF2AK4, EPHB1, EYA4, FBXO39, FGFR1, FRG1, GDPD5, GLRA1, IQGAP2, KCNC1, KIF14, KRT18, LAMA5, LIPA, LMX1A, LONP2, MAN2A1, MAPK7, MICALL1, MYH1, MYH9, MYPN, NEFH, NHLRC1, NOA1, PCGF3, PF4V1, PHACTR4, PIK3R4, PKD2, POLR2G, PREX1, PRKN, PRMT2, PSENEN, PSME4, PXDNL, RALB, RANGRF, RDX, SH3GLB1, SLC26A3, SMAD3, SNW1, STARD9, STYX, SUPT4H1, TBX5, TRIOBP, TWF2, UMOD, USP10, VILL, YEATS4

Column: NIHMS1554664-supplement-Sup_DataSet_4.xlsx-GO_ASD_FB-Unnamed_52
Genes (73): A1BG, ABCC6, ATP8B4, BNIP1, BST1, CASP4, CDC7, CHRNA10, CLCC1, CLVS2, CRLS1, DHX15, DRD4, EME1, ENO4, ENPP1, ERBB2, FGF8, FIG4, FTCD, FZD10, GHRL, GLRB, HABP4, HMGCS1, HTT, KDM2B, KIF13A, KLHL11, KMT2A, LRRC14, LSM3, LYN, MACIR, MATN3, MYL9, NEUROD1, NFASC, NPR1, OMG, P4HTM, PABPN1, PACSIN2, PDCD6, PICK1, PLN, PPARA, PPP3CA, PRKG2, QDPR, RASAL2, RBPJ, RCOR1, RLBP1, RRM1, SDK1, SIRT2, SLC8A3, SNCA, SNX33, SPTBN5, TBX2, TEP1, TLN1, TOPORS, TRIM67, TULP3, USP31, WBP11, WFS1, WNT9B, XPR1, ZC3H12A

Column: NIHMS1554664-supplement-Sup_DataSet_4.xlsx-GO_ASD_FB-Unnamed_53
Genes (71): ACTR2, ADORA2B, ALOX12B, ATG9A, BAP1, BUB1B, CAMKK2, CAT, CCP110, COL7A1, CRYGA, CSNK1E, CTR9, CYP3A4, DDX25, DRD2, DUSP10, EDN1, EIF3I, EMILIN2, EOMES, FBXL7, FSTL3, GFI1, GM2A, HCK, HSPG2, IL23A, ISL2, KCNA5, KCNS1, LIN28A, LRP1, LRP8, LSM1, MAPK1, MAPKAP1, MCM4, MISP, MTOR, MYOM3, NCF4, NPHP3, OPRM1, PARD3, PCNT, PHOX2B, PLA2G10, PNN, PPP2CA, RAE1, RDX, RGS14, RNF112, SLC12A6, SLC17A6, SLC8A2, SLC8B1, SNX18, SRRM1, SYT2, SYT8, TBX5, TUBB2A, UCN, UROS, USH1G, VPS9D1, WASF1, ZMYND8, ZNF675
